Paper: PMC8897883
Gene lists read by software from the paper's tables and supplementary files (Rummagene). Names were converted to human gene symbols, whatever the organism studied; row order is not kept.

Column: 12920_2022_1191_MOESM3_ESM.doc-0-Gene_Symbol
Caption: case during the course of treatment are is depicted in Fig. 1. Two mutations, c.6**3**  Additional file 3: A list of the 409 dysregulated transcripts for Ph + B-ALLIKZF1+/DDX41dm
Genes (225): SHANK1, MSGN1, NRP1, CDCA7, SPANXB1, CD38, PDK4, ZNF300, KCNQ5, MXRA7, ZNF141, ABHD12B, NCOA4, CCNB1, VASH1, SNRPD1, ZNF681, SLFN14, TENT5C, MBOAT2, GET3, BAHCC1, TANC2, UHRF1, MCTP1, H4C4, SNX25, LYST, NBPF19, SPATS2L, SERHL2, ANK1, MME, KLF1, GCSAM, HBA2, GPI, P2RX7, HBD, CEP70, HEMGN, LILRA1, EPB42, MT1H, NR3C2, ARHGAP24, OAZ1, RASA4B, GYPA, FYB1, BSG, ZNF83, RHAG, MYBL2, SLIT2, MS4A6A, TMOD1, RALGPS2, HBM, INAFM2, ZNF726, CD86, HAGH, MAP4K4, NIBAN3, PROM1, HBG1, SLC35E3, GRK5, TBC1D9, SPTA1, WASF1, H2BC14, WDR11, MT-ND6, HOMER2, HBA1, MCM10, PELI1, CES3, BAG1, NRN1, CDC42BPB, ARHGAP32, HGF, ALDH1L2, H2BC13, FLACC1, OR2M3, LIG4, KEL, RRAGD, TSPO2, AGAP1, MAP3K8, FOSB, H1-5, SMAD5, KDM5D, ABCD2, FECH, GTSF1, FAM177B, SKA3, DMTN, ZNF280D, PPBP, CSF1R, H3C8, BPGM, WT1, MND1, TLR10, USP9Y, H3C11, CENPN, SLC7A5, HBG2, TIAM1, FGD5, UTS2, PDGFRB, TRAK2, SULF2, H3C1, GBP2, H2AZ1, ADA, PMAIP1, MEOX2, SLC25A37, EPB41, AHSP, WDR27, EPAS1, EMP1, ALKBH3, DDX3Y, MCTP2, CDK14, RHD, BCL2L1, ASPM, OR2L5, POU4F1, TRIB2, OR2W3, SLC14A1, PHF10, SCN3A, SMIM24, EIF1AY, CA1, ZNF883, DPM2, STRADB, SAMHD1, IPCEF1, ADIPOR1, IL13RA1, XK, DPPA4, BLVRB, ARHGEF12, PIGY, ZNF462, AHR, SETBP1, SLC25A39, FKBP8, PIP4K2A, LCN8, NEIL1, SCIMP, PITHD1, RIN2, MARCHF8, BNIP3L, TRIM58, H2AC17, CD1C, ZC3H12B, ROBO1, GABARAPL2, MYLK, ZCWPW2, SLC6A8, EIF2AK1, ARPP21, H2AC14, MTSS1, GRK3, SMC6, OR2L8, GRAPL, SRGN, SP140, MBNL3, RANBP3L, SUPT3H, PRDM8, GINS2, ALAS2, SLC4A1, MMP14, TPT1, IL17RA, CLIC2, CALHM6, MT1F, TOX, DTL, GAPT, UTY, IGF2BP2, SLC7A3, AASS, NPR2, DCAF12, TBL1Y, TMEM154, BMPR1B, MIMS2, ADAM19, JCHAIN
